Paper: PMC12092636
Gene lists read by software from the paper's tables and supplementary files (Rummagene). Names were converted to human gene symbols, whatever the organism studied; row order is not kept.

Column: 41598_2025_Article_1885.nxml-Table_1-AB
Genes (9): COX5A, CASP4, GNE, MMP12, MITF, AR, ERMAP, WHRN, NDP
